Paper: PMC13693918
Gene lists read by software from the paper's tables and supplementary files (Rummagene). Names were converted to human gene symbols, whatever the organism studied; row order is not kept.

Column: MCO2-7-e71086-s001.pdf-3-pLATS1
Genes (5): KLF4, KRIT1, LATS1, PDCD10, YAP1

Column: MCO2-7-e71086-s001.pdf-19-pLATS1
Genes (5): CCM2, KLF4, LATS1, MAP3K3, YAP1
